Paper: PMC9277468
Source: Rummagene, which extracts columns of genes from supplementary tables. Genes are given as human symbols even where the study used another organism, and not in the table's order.

Column: 6337532.f1.docx-1-GFP
Caption: Supplementary Table 1: oligo sequences of primers used in this paper. Supplementary Table 2: antibody list used in this paper. Supplementary Table 3: stats of porcine OCT4 ChIP-seq in porcine embryonic stem cells and porcine embryonic fibroblasts. Supplementary Figure 1: quality scores across all bases (per base quality) of IP and total input samples of porcine embryonic stem cells and embryonic fibroblasts. Supplementary Figure 2: statistical analysis of porcine OCT4 ChIP-seq in porcine embryonic stem cells and embryonic fibroblasts. Supplementary Figure 3: flow cytometry of porcine embryonic stem cells with or without the OCT4 reporter system  Click here for additional data file
Genes (8): POU5F1, NANOG, GAPDH, SOX2, PAX6, KLF2, LIN28A, BMP4
